Paper: PMC7119077
Source: Rummagene, which extracts columns of genes from supplementary tables. Genes are given as human symbols even where the study used another organism, and not in the table's order.

Column: main.nxml--Gene_designation_human
Caption: The PC family of enzymes is encoded by seven genes (see Box 1 and **Table 1**)  PC nomenclatureaPCSK3PCSK2PCSK1PCSK6PCSK4PCSK5PCSK7
Genes (7): PCSK4, PCSK7, PCSK6, PCSK1, PCSK5, PCSK2, FURIN
